Paper: PMC7689423
Gene lists read by software from the paper's tables and supplementary files (Rummagene). Names were converted to human gene symbols, whatever the organism studied; row order is not kept.

Column: 41467_2020_19781_MOESM6_ESM.xlsx-Immune_gene_signatures_SEQC_NS-Helper_T_cells
Caption: of the immune cell abundance, we found that NB samples with high levels of CD**3**  supplementary Data 3
Genes (27): ANP32B, BATF, BCL6, CD28, CD38, CSF2, CTLA4, CXCL13, CXCR6, GATA3, ICOS, IFNG, IL12RB2, IL17A, IL17RA, IL26, LAIR2, LTA, MAF, NUP107, PDCD1, PMCH, RORC, SMAD2, STAT4, STAT6, TBX21

Column: 41467_2020_19781_MOESM6_ESM.xlsx-Immune_gene_signatures_SEQC_NS-Memory_T_cells
Caption: of the immune cell abundance, we found that NB samples with high levels of CD**3**  supplementary Data 3
Genes (5): ATM, CCR2, EWSR1, LTK, NFATC4

Column: 41467_2020_19781_MOESM6_ESM.xlsx-Immune_gene_signatures_SEQC_NS-Cytotoxic_CD8
Caption: of the immune cell abundance, we found that NB samples with high levels of CD**3**  supplementary Data 3
Genes (5): CD8A, CD8B, FLT3LG, GZMM, PRF1

Column: 41467_2020_19781_MOESM6_ESM.xlsx-Immune_gene_signatures_SEQC_NS-DC
Caption: of the immune cell abundance, we found that NB samples with high levels of CD**3**  supplementary Data 3
Genes (6): CCL13, CCL17, CCL22, CD209, HSD11B1, THBD

Column: 41467_2020_19781_MOESM6_ESM.xlsx-Immune_gene_signatures_SEQC_NS-Macrophages
Caption: of the immune cell abundance, we found that NB samples with high levels of CD**3**  supplementary Data 3
Genes (7): APOE, CCL7, CD68, CHIT1, CXCL5, MARCO, MSR1

Column: 41467_2020_19781_MOESM6_ESM.xlsx-Immune_gene_signatures_SEQC_NS-Mast_Cells
Caption: of the immune cell abundance, we found that NB samples with high levels of CD**3**  supplementary Data 3
Genes (6): CMA1, CTSG, KIT, MS4A2, PRG2, TPSAB1

Column: 41467_2020_19781_MOESM4_ESM.xlsx-SEQC-NB-Differently_expressed_immune_genes_SEQC-NB
Caption: patients from the US-FDA SEQC Project (SEQC-NB) available in the Gene Expression Omnibus (GEO) repository2**1**  supplementary Data 1
Genes (756): A2M, ABCB1, ABCF1, ABL1, ADA, ADORA2A, AGK, AICDA, AIRE, AKT3, ALAS1, ALCAM, AMBP, AMMECR1L, ANP32B, ANXA1, APOE, APP, ARG1, ARG2, ATF1, ATF2, ATG10, ATG12, ATG16L1, ATG5, ATG7, ATM, AXL, BAGE, BATF, BAX, BCL10, BCL2, BCL2L1, BCL6, BID, BIRC5, BLK, BLNK, BMI1, BST1, BST2, BTK, BTLA, C1QA, C1QB, C1QBP, C1R, C1S, C2, C3, C3AR1, C4B, C4BPA, C5, C6, C7, C8A, C8B, C8G, C9, CAMP, CARD11, CARD9, CASP1, CASP10, CASP3, CASP8, CC2D1B, CCL1, CCL11, CCL13, CCL14, CCL15, CCL16, CCL17, CCL18, CCL19, CCL2, CCL20, CCL21, CCL22, CCL23, CCL24, CCL25, CCL26, CCL27, CCL28, CCL3, CCL3L1, CCL4, CCL5, CCL7, CCL8, CCND3, CCR1, CCR2, CCR3, CCR4, CCR5, CCR6, CCR7, CCR9, CCRL2, CD14, CD160, CD163, CD164, CD180, CD19, CD1A, CD1B, CD1C, CD1D, CD1E, CD2, CD200, CD207, CD209, CD22, CD24, CD244, CD247, CD27, CD274, CD276, CD28, CD33, CD34, CD36, CD37, CD38, CD3D, CD3E, CD3G, CD4, CD40, CD40LG, CD44, CD46, CD47, CD48, CD5, CD53, CD55, CD58, CD59, CD6, CD63, CD68, CD7, CD70, CD74, CD79A, CD79B, CD80, CD81, CD83, CD84, CD86, CD8A, CD8B, CD9, CD96, CD99, CDH1, CDH5, CDK1, CDKN1A, CEACAM1, CEACAM6, CEACAM8, CEBPB, CFB, CFD, CFI, CFP, CHIT1, CHUK, CKLF, CLEC4A, CLEC4C, CLEC5A, CLEC6A, CLEC7A, CLU, CMA1, CMKLR1, CNOT10, CNOT4, COG7, COL3A1, COLEC12, CR1, CR2, CREB1, CREB5, CREBBP, CRP, CSF1, CSF1R, CSF2, CSF2RB, CSF3, CSF3R, CT45A1, CTAG1B, CTAGE1, CTCFL, CTLA4, CTSG, CTSH, CTSS, CTSW, CX3CL1, CX3CR1, CXCL1, CXCL10, CXCL11, CXCL12, CXCL13, CXCL14, CXCL16, CXCL2, CXCL3, CXCL5, CXCL6, CXCL8, CXCL9, CXCR1, CXCR2, CXCR3, CXCR4, CXCR5, CXCR6, CYBB, CYFIP2, CYLD, DDX43, DDX50, DEFB1, DHX16, DMBT1, DNAJC14, DOCK9, DPP4, DUSP4, DUSP6, EBI3, ECSIT, EDC3, EGR1, EGR2, EIF2B4, ELANE, ELK1, ENG, ENTPD1, EOMES, EP300, EPCAM, ERCC3, ETS1, EWSR1, F12, F13A1, F2RL1, FADD, FAS, FCER1A, FCER1G, FCER2, FCF1, FCGR1A, FCGR2A, FCGR2B, FCGR3A, FEZ1, FLT3, FLT3LG, FN1, FOS, FOXJ1, FOXP3, FPR2, FUT5, FUT7, FYN, G6PD, GAGE1, GATA3, GNLY, GPATCH3, GPI, GTF3C1, GUSB, GZMA, GZMB, GZMH, GZMK, GZMM, HAMP, HAVCR2, HCK, HDAC3, HLA-A, HLA-B, HLA-C, HLA-DMA, HLA-DMB, HLA-DOB, HLA-DPA1, HLA-DPB1, HLA-DQA1, HLA-DQB1, HLA-DRA, HLA-E, HLA-G, HMGB1, HPRT1, HRAS, HSD11B1, ICAM1, ICAM2, ICAM3, ICAM4, ICOS, ICOSLG, IDO1, IFI16, IFI27, IFI35, IFIH1, IFIT1, IFIT2, IFITM1, IFITM2, IFNA1, IFNA17, IFNA7, IFNA8, IFNAR1, IFNAR2, IFNB1, IFNG, IFNGR1, IGF1R, IGF2R, IGLL1, IKBKB, IKBKE, IKBKG, IL10, IL10RA, IL11, IL11RA, IL12A, IL12B, IL12RB1, IL12RB2, IL13, IL13RA1, IL13RA2, IL15, IL15RA, IL16, IL17A, IL17B, IL17F, IL17RA, IL17RB, IL18, IL18R1, IL18RAP, IL19, IL1A, IL1B, IL1R1, IL1R2, IL1RAP, IL1RAPL2, IL1RN, IL2, IL21, IL21R, IL22, IL22RA1, IL22RA2, IL23A, IL23R, IL24, IL25, IL26, IL27, IL2RA, IL2RB, IL2RG, IL3, IL32, IL33R, IL34, IL36R, IL3RA, IL4, IL4R, IL5, IL5RA, IL6, IL6R, IL6ST, IL7, IL7R, IL9, ILF3, INPP5D, IRAK1, IRAK2, IRAK4, IRF1, IRF2, IRF3, IRF4, IRF5, IRF7, IRF8, IRGM, ISG15, ISG20, ITCH, ITGA1, ITGA2, ITGA2B, ITGA4, ITGA5, ITGA6, ITGAE, ITGAL, ITGAM, ITGAX, ITGB1, ITGB2, ITGB3, ITGB4, ITK, JAK1, JAK2, JAK3, JAM3, JAML, KIR3DL1, KIR3DL2, KIR3DL3, KIT, KLRB1, KLRC1, KLRC2, KLRD1, KLRF1, KLRG1, KLRK1, LAG3, LAIR2, LAMP1, LAMP2, LAMP3, LBP, LCK, LCN2, LCP1, LGALS3, LIF, LILRA1, LILRA4, LILRA5, LILRB1, LILRB2, LILRB3, LRP1, LRRN3, LTA, LTB, LTBR, LTF, LTK, LY86, LY9, LY96, LYN, MAF, MAGEA1, MAGEA12, MAGEA3, MAGEA4, MAGEB2, MAGEC1, MAGEC2, MAP2K1, MAP2K2, MAP2K4, MAP3K1, MAP3K5, MAP3K7, MAP4K2, MAPK1, MAPK11, MAPK14, MAPK3, MAPK8, MAPKAPK2, MARCO, MASP1, MASP2, MAVS, MBL2, MCAM, MEF2C, MEFV, MERTK, MFGE8, MICA, MICB, MIF, MME, MNX1, MPPED1, MR1, MRC1, MRPS5, MS4A1, MS4A2, MSR1, MST1R, MTMR14, MUC1, MX1, MYD88, NCAM1, NCF4, NCR1, NEFL, NFATC1, NFATC2, NFATC3, NFATC4, NFKB1, NFKB2, NFKBIA, NLRC5, NLRP3, NOD1, NOD2, NOL7, NOTCH1, NRP1, NT5E, NUBP1, NUP107, OAS3, OSM, PASD1, PAX5, PBK, PDCD1, PDCD1LG2, PDGFC, PDGFRB, PECAM1, PIK3CD, PIK3CG, PIN1, PLA2G1B, PLA2G6, PLAU, PLAUR, PMCH, PNMA1, POLR1G, POLR2A, POU2AF1, POU2F2, PPARG, PPBP, PPIA, PRAME, PRF1, PRG2, PRKCD, PRKCE, PRM1, PRPF38A, PSEN1, PSEN2, PSMB10, PSMB7, PSMB8, PSMB9, PSMD7, PTGS2, PTPRC, PVR, PYCARD, RAG1, REL, RELA, RELB, REPS1, RIGI, RIPK2, ROPN1, RORA, RORC, RPS6, RRAD, RUNX1, RUNX3, S100A12, S100A7, S100A8, S100B, SAA1, SAP130, SBNO2, SDHA, SELE, SELL, SELPLG, SEMG1, SERPINB2, SERPING1, SF3A3, SH2B2, SH2D1A, SH2D1B, SIGIRR, SIGLEC1, SLAMF1, SLAMF6, SLAMF7, SLC11A1, SMAD2, SMAD3, SMPD3, SOCS1, SPA17, SPACA3, SPANXB1, SPINK5, SPN, SPO11, SPP1, SSX1, SSX4, ST6GAL1, STAT1, STAT2, STAT3, STAT4, STAT5B, STAT6, SYCP1, SYK, SYT17, TAL1, TANK, TAP1, TAP2, TAPBP, TARP, TBK1, TBP, TBX21, TCF7, TFE3, TFEB, TFRC, TGFB1, TGFB2, THBD, THBS1, THY1, TICAM1, TICAM2, TIGIT, TIRAP, TLK2, TLR1, TLR10, TLR2, TLR3, TLR4, TLR5, TLR6, TLR7, TLR8, TLR9, TMEFF2, TMUB2, TNF, TNFAIP3, TNFRSF10B, TNFRSF10C, TNFRSF11A, TNFRSF11B, TNFRSF12A, TNFRSF13B, TNFRSF13C, TNFRSF14, TNFRSF17, TNFRSF18, TNFRSF1A, TNFRSF1B, TNFRSF4, TNFRSF8, TNFRSF9, TNFSF10, TNFSF11, TNFSF12, TNFSF13, TNFSF13B, TNFSF14, TNFSF15, TNFSF18, TNFSF4, TNFSF8, TOLLIP, TP53, TPSAB1, TPTE, TRAF2, TRAF3, TRAF6, TREM1, TREM2, TRIM39, TTK, TUBB, TXK, TXNIP, TYK2, UBC, ULBP2, USP39, USP9Y, VCAM1, VEGFA, VEGFC, XCL2, XCR1, YTHDF2, ZAP70, ZC3H14, ZKSCAN5, ZNF143, ZNF205, ZNF346

Column: 41467_2020_19781_MOESM4_ESM.xlsx-Nanostring_NB-Differently_expressed_immune_genes_Nanostring-NB
Caption: patients from the US-FDA SEQC Project (SEQC-NB) available in the Gene Expression Omnibus (GEO) repository2**1**  supplementary Data 1
Genes (765): A2M, ABCB1, ABCF1, ABL1, ADA, ADORA2A, AGK, AICDA, AIRE, AKT3, ALAS1, ALCAM, AMBP, AMMECR1L, ANP32B, ANXA1, APOE, APP, ARG1, ARG2, ATF1, ATF2, ATG10, ATG12, ATG16L1, ATG5, ATG7, ATM, AXL, BAGE, BATF, BAX, BCL10, BCL2, BCL2L1, BCL6, BID, BIRC5, BLK, BLNK, BMI1, BST1, BST2, BTK, BTLA, C1QA, C1QB, C1QBP, C1R, C1S, C2, C3, C3AR1, C4B, C4BPA, C5, C6, C7, C8A, C8B, C8G, C9, CAMP, CARD11, CARD9, CASP1, CASP10, CASP3, CASP8, CC2D1B, CCL1, CCL11, CCL13, CCL14, CCL15, CCL16, CCL17, CCL18, CCL19, CCL2, CCL20, CCL21, CCL22, CCL23, CCL24, CCL25, CCL26, CCL27, CCL28, CCL3, CCL3L1, CCL4, CCL5, CCL7, CCL8, CCND3, CCR1, CCR2, CCR3, CCR4, CCR5, CCR6, CCR7, CCR9, CCRL2, CD14, CD160, CD163, CD164, CD180, CD19, CD1A, CD1B, CD1C, CD1D, CD1E, CD2, CD200, CD207, CD209, CD22, CD24, CD244, CD247, CD27, CD274, CD276, CD28, CD33, CD34, CD36, CD37, CD38, CD3D, CD3E, CD3G, CD4, CD40, CD40LG, CD44, CD46, CD47, CD48, CD5, CD53, CD55, CD58, CD59, CD6, CD63, CD68, CD7, CD70, CD74, CD79A, CD79B, CD80, CD81, CD83, CD84, CD86, CD8A, CD8B, CD9, CD96, CD99, CDH1, CDH5, CDK1, CDKN1A, CEACAM1, CEACAM6, CEACAM8, CEBPB, CFB, CFD, CFI, CFP, CHIT1, CHUK, CKLF, CLEC4A, CLEC4C, CLEC5A, CLEC6A, CLEC7A, CLU, CMA1, CMKLR1, CNOT10, CNOT4, COG7, COL3A1, COLEC12, CR1, CR2, CREB1, CREB5, CREBBP, CRP, CSF1, CSF1R, CSF2, CSF2RB, CSF3, CSF3R, CT45A1, CTAG1B, CTAGE1, CTCFL, CTLA4, CTSG, CTSH, CTSL, CTSS, CTSW, CX3CL1, CX3CR1, CXCL1, CXCL10, CXCL11, CXCL12, CXCL13, CXCL14, CXCL16, CXCL2, CXCL3, CXCL5, CXCL6, CXCL8, CXCL9, CXCR1, CXCR2, CXCR3, CXCR4, CXCR5, CXCR6, CYBB, CYFIP2, CYLD, DDX43, DDX50, DEFB1, DHX16, DMBT1, DNAJC14, DOCK9, DPP4, DUSP4, DUSP6, EBI3, ECSIT, EDC3, EGR1, EGR2, EIF2B4, ELANE, ELK1, ENG, ENTPD1, EOMES, EP300, EPCAM, ERCC3, ETS1, EWSR1, F12, F13A1, F2RL1, FADD, FAS, FCER1A, FCER1G, FCER2, FCF1, FCGR1A, FCGR2A, FCGR2B, FCGR3A, FEZ1, FLT3, FLT3LG, FN1, FOS, FOXJ1, FOXP3, FPR2, FUT5, FUT7, FYN, G6PD, GAGE1, GATA3, GNLY, GPATCH3, GPI, GTF3C1, GUSB, GZMA, GZMB, GZMH, GZMK, GZMM, HAMP, HAVCR2, HCK, HDAC3, HLA-A, HLA-B, HLA-C, HLA-DMA, HLA-DMB, HLA-DOB, HLA-DPA1, HLA-DPB1, HLA-DQA1, HLA-DQB1, HLA-DRA, HLA-DRB3, HLA-DRB4, HLA-E, HLA-G, HMGB1, HPRT1, HRAS, HSD11B1, ICAM1, ICAM2, ICAM3, ICAM4, ICOS, ICOSLG, IDO1, IFI16, IFI27, IFI35, IFIH1, IFIT1, IFIT2, IFITM1, IFITM2, IFNA1, IFNA17, IFNA2, IFNA7, IFNA8, IFNAR1, IFNAR2, IFNB1, IFNG, IFNGR1, IFNL1, IFNL2, IGF1R, IGF2R, IGLL1, IKBKB, IKBKE, IKBKG, IL10, IL10RA, IL11, IL11RA, IL12A, IL12B, IL12RB1, IL12RB2, IL13, IL13RA1, IL13RA2, IL15, IL15RA, IL16, IL17A, IL17B, IL17F, IL17RA, IL17RB, IL18, IL18R1, IL18RAP, IL19, IL1A, IL1B, IL1R1, IL1R2, IL1RAP, IL1RAPL2, IL1RN, IL2, IL21, IL21R, IL22, IL22RA1, IL22RA2, IL23A, IL23R, IL24, IL25, IL26, IL27, IL2RA, IL2RB, IL2RG, IL3, IL32, IL33R, IL34, IL36R, IL3RA, IL4, IL4R, IL5, IL5RA, IL6, IL6R, IL6ST, IL7, IL7R, IL9, ILF3, INPP5D, IRAK1, IRAK2, IRAK4, IRF1, IRF2, IRF3, IRF4, IRF5, IRF7, IRF8, IRGM, ISG15, ISG20, ITCH, ITGA1, ITGA2, ITGA2B, ITGA4, ITGA5, ITGA6, ITGAE, ITGAL, ITGAM, ITGAX, ITGB1, ITGB2, ITGB3, ITGB4, ITK, JAK1, JAK2, JAK3, JAM3, JAML, KIR3DL1, KIR3DL2, KIR3DL3, KIT, KLRB1, KLRC1, KLRC2, KLRD1, KLRF1, KLRG1, KLRK1, LAG3, LAIR2, LAMP1, LAMP2, LAMP3, LBP, LCK, LCN2, LCP1, LGALS3, LIF, LILRA1, LILRA4, LILRA5, LILRB1, LILRB2, LILRB3, LRP1, LRRN3, LTA, LTB, LTBR, LTF, LTK, LY86, LY9, LY96, LYN, MAF, MAGEA1, MAGEA12, MAGEA3, MAGEA4, MAGEB2, MAGEC1, MAGEC2, MAP2K1, MAP2K2, MAP2K4, MAP3K1, MAP3K5, MAP3K7, MAP4K2, MAPK1, MAPK11, MAPK14, MAPK3, MAPK8, MAPKAPK2, MARCO, MASP1, MASP2, MAVS, MBL2, MCAM, MEF2C, MEFV, MERTK, MFGE8, MICA, MICB, MIF, MME, MNX1, MPPED1, MR1, MRC1, MRPS5, MS4A1, MS4A2, MSR1, MST1R, MTMR14, MUC1, MX1, MYD88, NCAM1, NCF4, NCR1, NEFL, NFATC1, NFATC2, NFATC3, NFATC4, NFKB1, NFKB2, NFKBIA, NLRC5, NLRP3, NOD1, NOD2, NOL7, NOS2, NOTCH1, NRP1, NT5E, NUBP1, NUP107, OAS3, OSM, PASD1, PAX5, PBK, PDCD1, PDCD1LG2, PDGFC, PDGFRB, PECAM1, PIK3CD, PIK3CG, PIN1, PLA2G1B, PLA2G6, PLAU, PLAUR, PMCH, PNMA1, POLR1G, POLR2A, POU2AF1, POU2F2, PPARG, PPBP, PPIA, PRAME, PRF1, PRG2, PRKCD, PRKCE, PRM1, PRPF38A, PSEN1, PSEN2, PSMB10, PSMB7, PSMB8, PSMB9, PSMD7, PTGDR2, PTGS2, PTPRC, PVR, PYCARD, RAG1, REL, RELA, RELB, REPS1, RIGI, RIPK2, ROPN1, RORA, RORC, RPS6, RRAD, RUNX1, RUNX3, S100A12, S100A7, S100A8, S100B, SAA1, SAP130, SBNO2, SDHA, SELE, SELL, SELPLG, SEMG1, SERPINB2, SERPING1, SF3A3, SH2B2, SH2D1A, SH2D1B, SIGIRR, SIGLEC1, SLAMF1, SLAMF6, SLAMF7, SLC11A1, SMAD2, SMAD3, SMPD3, SOCS1, SPA17, SPACA3, SPANXB1, SPINK5, SPN, SPO11, SPP1, SSX1, SSX4, ST6GAL1, STAT1, STAT2, STAT3, STAT4, STAT5B, STAT6, SYCP1, SYK, SYT17, TAB1, TAL1, TANK, TAP1, TAP2, TAPBP, TARP, TBK1, TBP, TBX21, TCF7, TFE3, TFEB, TFRC, TGFB1, TGFB2, THBD, THBS1, THY1, TICAM1, TICAM2, TIGIT, TIRAP, TLK2, TLR1, TLR10, TLR2, TLR3, TLR4, TLR5, TLR6, TLR7, TLR8, TLR9, TMEFF2, TMUB2, TNF, TNFAIP3, TNFRSF10B, TNFRSF10C, TNFRSF11A, TNFRSF11B, TNFRSF12A, TNFRSF13B, TNFRSF13C, TNFRSF14, TNFRSF17, TNFRSF18, TNFRSF1A, TNFRSF1B, TNFRSF4, TNFRSF8, TNFRSF9, TNFSF10, TNFSF11, TNFSF12, TNFSF13, TNFSF13B, TNFSF14, TNFSF15, TNFSF18, TNFSF4, TNFSF8, TOLLIP, TP53, TPSAB1, TPTE, TRAF2, TRAF3, TRAF6, TREM1, TREM2, TRIM39, TTK, TUBB, TXK, TXNIP, TYK2, UBC, ULBP2, USP39, USP9Y, VCAM1, VEGFA, VEGFC, XCL2, XCR1, YTHDF2, ZAP70, ZC3H14, ZKSCAN5, ZNF143, ZNF205, ZNF346

Column: 41467_2020_19781_MOESM7_ESM.xlsx-THBD_bin-THBD-related_gene_list
Caption: genes upregulated and 9 genes downregulated in association with high levels of THBD, and 1**4**  supplementary Data 4
Genes (199): A2M, ANXA1, AXL, BAGE, BCL6, BIRC5, BLNK, BST2, BTK, C1QA, C1QB, C1R, C1S, C3, C3AR1, C4B, C7, CARD11, CASP10, CASP8, CCL13, CCL14, CCL2, CCL8, CCR1, CCR2, CCR5, CD14, CD163, CD180, CD1D, CD209, CD22, CD28, CD33, CD34, CD37, CD74, CD86, CD99, CDH1, CDK1, CEBPB, CFB, CFD, CFI, CLEC5A, CLEC7A, COLEC12, CSF1, CSF1R, CSF3R, CT45A1, CTLA4, CX3CL1, CX3CR1, CXCL12, CXCL13, CXCL16, CXCL2, CXCL8, CXCR6, CYBB, DPP4, EGR1, EGR2, ENG, ENTPD1, F13A1, FAS, FCER1A, FCER1G, FCGR2A, FCGR2B, FCGR3A, FLT3LG, FN1, FOS, GATA3, GZMK, HAMP, HCK, HLA-B, HLA-C, HLA-DMA, HLA-E, ICOSLG, IFI16, IFI27, IFI35, IFIH1, IFIT1, IFIT2, IFITM1, IFITM2, IKBKE, IL10RA, IL13RA1, IL13RA2, IL15RA, IL17RA, IL18R1, IL1R1, IL1RAP, IL3, IL34, IL3RA, IL4R, IL6, IL7, INPP5D, IRAK2, IRF5, ISG15, ISG20, ITGA2, ITGA6, ITGAM, ITGB2, ITGB3, ITGB4, JAK3, LAIR2, LGALS3, LILRB1, LILRB2, LILRB3, LTBR, LYN, MAF, MARCO, MEF2C, MFGE8, MICA, MICB, MME, MR1, MRC1, MSR1, MX1, NFATC2, NFKB1, NFKB2, NLRP3, NOD1, NOD2, NOTCH1, NT5E, OAS3, PBK, PDCD1LG2, PDGFC, PIK3CG, PLAU, PLAUR, PPARG, PRF1, PTPRC, PYCARD, RELB, RIGI, RUNX1, S100A8, S100B, SBNO2, SELPLG, SERPING1, SIGIRR, SIGLEC1, SLC11A1, SMAD3, SPP1, ST6GAL1, STAT6, SYK, TAL1, TAP1, TGFB1, THBD, THBS1, TICAM1, TICAM2, TLR1, TLR2, TLR3, TLR4, TLR5, TLR6, TLR7, TNFRSF11A, TNFRSF1A, TNFRSF1B, TNFSF10, TNFSF13B, TNFSF8, TPSAB1, TREM2, TTK, VEGFC

Column: 41467_2020_19781_MOESM7_ESM.xlsx-NCR1_bin-Gene
Caption: genes upregulated and 9 genes downregulated in association with high levels of THBD, and 1**4**  supplementary Data 4
Genes (15): BTLA, CD160, CD247, CD3G, CD7, CD79A, GZMM, ICOS, KLRC1, KLRC2, MS4A1, NCR1, POU2AF1, SH2D1A, SLAMF1
